Paper: PMC9785584
Gene lists read by software from the paper's tables and supplementary files (Rummagene). Names were converted to human gene symbols, whatever the organism studied; row order is not kept.

Column: microorganisms-10-02328.pdf-1-Unnamed_0
Genes (16): RPS18 RPS24 RPS27 RPS23 RPS20 RPS28 PSMD1 RPS29 RPS16 RPS15 RPS26 RPS19 RPS17 RPS5 RPS21 RPS13
